Paper: PMC3766266 (part 74 of 105)
Gene lists read by software from the paper's tables and supplementary files (Rummagene). Names were converted to human gene symbols, whatever the organism studied; row order is not kept.

Column: 1476-4598-12-70-S6.xlsx-c2_all_v3_1_symbols_7ARACNE_FAe-Unnamed_236
Genes (424): AARS1, ABCD3, ABCG1, ABRACL, ACOT13, ACOX3, ACTA1, ACTR2, ACVR2A, ADCY6, ADGRB3, AK1, ALCAM, ALX1, ANKHD1, ANKS6, AP3M1, ARMCX3, ARPC4, ASB8, ATP5PO, BCL2, BDKRB2, BHLHE40, BICD2, BPGM, BRAT1, BUB3, BUD23, BZW1, C4orf46, C7orf57, C8B, CA2, CA4, CA8, CAMSAP1, CANX, CAPN7, CASC3, CCDC25, CCL11, CCN2, CCN5, CCNDBP1, CD36, CD3G, CD44, CD59, CD84, CDC20, CDC25A, CDKN1C, CENPC, CEP192, CEP83, CETP, CFAP184, CFHR3, CFLAR, CHML, CHTF18, CHURC1, CIRBP, CLU, CNTD1, CNTNAP2, COL17A1, COL21A1, COL5A3, CRISPLD2, CSNK1A1L, CTDNEP1, CTNNAL1, CXCL14, CYP17A1, CYP2C8, DACT1, DCUN1D5, DDR2, DDX1, DDX17, DDX21, DDX27, DDX39B, DDX43, DEK, DEPP1, DHRS3, DMP1, DNAH2, DNMT3A, DPM3, DPYSL3, DRC4, DTWD1, DUSP12, ECSCR, EDEM2, EFNB2, EHHADH, EIF4EBP1, EMC1, EMID1, ENPP1, EXOC5, EXOC7, EXOSC5, EXOSC9, EYA4, F2R, F2RL3, FANCA, FAXDC2, FGF14, FKBPL, FPR1, FXYD5, FYTTD1, FZD7, GAB1, GADD45A, GADD45G, GALNT1, GALNT2, GALT, GAPVD1, GATD3, GBP1, GGH, GHDC, GIP, GLO1, GLS, GMNN, GNA12, GOSR1, GP5, GPALPP1, GPX3, GREM1, GRINA, GRK4, GRM4, GXYLT2, H1-0, H4C8, HAP1, HCCS, HES4, HJURP, HLA-DPA1, HLX, HNRNPH1, HNRNPH2, HOXA5, HPGDS, HS3ST3B1, HSPA1B, HSPA5, ICA1, IDO2, IFI16, IFIT3, IFT25, IGFBP2, IGFBP3, IL1R1, IL20RA, IL20RB, IL32, ITFG1, ITGAV, ITPR2, IZUMO4, JAG1, JUP, KCNC1, KCNJ10, KCNN1, KDM4B, KIF20A, KTI12, LAMA2, LAMC2, LAMP1, LAMP3, LDLR, LIFR, LIN7A, LMTK2, LMX1A, LPIN1, LRRC49, MAB21L1, MAF, MAP7, MAP7D2, MAPK10, MCRS1, MEDAG, MEST, MET, MILR1, MKLN1, MLH3, MPP7, MRE11, MRPL39, MSRB1, MTCL1, MUC1, MYH7B, MYO1E, NAMPT, NASP, NBAS, NCAM1, NCBP2, NDRG1, NDRG2, NDUFB8, NEO1, NEU1, NID1, NLRC5, NMT2, NOS3, NPR3, NSDHL, NSL1, NSMAF, NUP153, NUP155, NUP214, NUPR1, NXN, OAS1, OLFM4, OMG, OR1L4, OR4F16, P2RX4, PAK3, PANX2, PAPOLG, PAX9, PAXBP1, PCLO, PDE4B, PDYN, PDZK1, PER1, PEX16, PGF, PGM3, PHAX, PHTF2, PIK3CD, PKM, PLAGL2, PLD1, PLK3, PLXNC1, PPDPF, PPM1A, PPP1R2, PRAF2, PRKCSH, PRKN, PRKX, PRMT2IP, PRPF19, PSG9, PSMD11, PSPN, PTEN, PTGES3, PTK2, PTPN12, PTPRF, QRSL1, RAB25, RAD21, RAD51AP1, RALBP1, REL, RET, RETSAT, RFESD, RFLNB, RGS11, RGS7, RIOK3, RNASEH2C, RNF121, RNF128, RNGTT, RPE, RPL10, RPL15, RPL27A, RPS6KA6, RRBP1, S100A16, S100A8, S100G, S100P, SACK1E, SAP18, SBDS, SC5D, SCUBE1, SEH1L, SELENOP, SEMA3B, SERP1, SERPINB2, SERPINF1, SERPING1, SFPQ, SFRP4, SFXN3, SGCB, SHMT1, SIKE1, SIPA1L2, SLC11A2, SLC20A1, SLC22A5, SLC25A14, SLC25A37, SLC29A3, SLC2A1, SLC31A2, SLC33A1, SLC45A4, SLC49A3, SLC6A15, SLC6A6, SLCO4A1, SLFN11, SMC1A, SMG7, SNRPA1, SNRPB, SNRPB2, SNUPN, SOAT1, SOS1, SPATA1, SRC, SRSF3, SRSF7, STAG3, STC2, STK17B, SWAP70, SYMPK, SYNE1, TAB3, TBC1D9, TCEA3, TCEAL4, TCERG1, TCIRG1, TGDS, THSD4, TM4SF1, TM9SF4, TMED5, TMEM14A, TMEM165, TMEM229B, TMEM38B, TMEM40, TMPRSS3, TMX4, TNFAIP2, TNFRSF10B, TNK2, TOPBP1, TOR3A, TOX, TPD52L2, TPPP3, TRIM59, TRIM62, TSHR, TUBB6, TXNL4A, UBE2J1, UBE2Z, UBR2, UGGT2, ULK1, URM1, UTP3, VDAC3, VEGFA, VIPR1, VPS50, WASF3, WASL, WDR1, WDR20, WDR72, WWP1, YKT6, ZBED8, ZBTB2, ZBTB35, ZBTB7C, ZC3H13, ZCCHC14, ZCCHC24, ZFP36, ZFY, ZNF146, ZNF26, ZNF414, ZNF594, ZNF614, ZSWIM4

Column: 1476-4598-12-70-S6.xlsx-c2_all_v3_1_symbols_7ARACNE_FAe-Unnamed_237
Genes (423): AAAS, AASDHPPT, AASS, ABAT, ABCB6, ABCC5, ABHD17C, ABHD8, ABLIM1, ACADS, ACKR3, ACTL8, ADAM8, ADCYAP1, ADIPOR2, ADRM1, ADSS2, AFF1, AGR2, AGRN, AGXT, AIG1, AIM2, AKR1A1, ALDH2, ALG13, ALOX5, ANGPTL2, ANXA5, AP3B1, ARHGAP21, ARV1, ATF5, ATP13A3, ATP2A1, ATP5F1C, AURKA, BCAP29, BMPR2, BNIP3, BTBD2, BTG1, C11orf96, C2orf68, C5, C6orf163, CA3, CA7, CACNA1A, CALB2, CALD1, CBFA2T2, CCDC6, CCL16, CCND1, CD40, CEP43, CFLAR, CHGA, CHRNA6, CHRND, CLDN23, CLDN4, CLDN5, CLIC2, CLTB, COBL, COL11A1, COL13A1, COL18A1, COL1A1, COL5A3, COX17, CREB3L1, CRELD2, CSF1R, CSNK1G2, CTNND2, CTPS1, CTSA, CTSZ, DAB2, DCLK1, DDIT4L, DDR2, DDX10, DESI1, DGCR2, DHRS2, DHTKD1, DLK2, DLX1, DPY19L2, DPYSL5, DUSP5, DUT, E2F1, EBF1, EDNRA, EEF2K, EIF3A, EIF5, ENAH, ENO1, ENOPH1, ENPEP, EPCAM, ERBB3, ERCC5, EREG, ESCO2, EXOSC5, EXOSC8, F11R, F13A1, FAM241B, FANCC, FBL, FBLN1, FIRRM, FPR2, FUT1, FYB1, FZD10, FZD2, G0S2, GABBR1, GADD45A, GAPVD1, GAS2L3, GCOM1, GEM, GGTA1, GHRL, GHSR, GLS, GMFB, GMPR2, GNB1, GOLGA3, GPM6B, GPR119, GRM1, GSDME, GSN, GSTA4, H2AX, H3-3B, HACD1, HAND2, HAUS3, HCFC1, HDGF, HEBP2, HINFP, HMGB2, HS3ST3B1, HSD11B1, HSD17B7, HSP90AB1, ID4, IDH1, IDH3A, IER3, IFT43, IKZF5, IL1R1, IL21, IL7, INSIG1, IRX6, ISG20, ITGA10, ITPKC, ITPRID2, JAM3, JUN, KANK1, KLF10, KLHDC2, KLHDC7B, KLHL7, KNSTRN, KPNA4, KRT5, LAMP2, LARP1, LDAH, LEPROTL1, LIN7C, LMO4, LPCAT1, LRATD2, LRRC10B, LRRC17, LRRC8D, LXN, LY6G5B, LZTFL1, MAFG, MAGOH, MAGT1, MAN2B1, MAP3K20, MAPKAPK3, MBOAT1, MCRIP2, MED1, MEST, MEX3A, MGAT3, MIA, MICALL2, MKI67, MMP13, MROH1, MRPL18, MRPL42, MSMO1, MSX2, MYH11, MYH14, NAA15, NACC1, NBEA, NBR1, NCOA3, NDRG1, NDRG3, NDUFB2, NEK1, NF1, NIFK, NLK, NOG, NOTCH2, NOVA1, NPAS1, NPNT, NR2F6, NT5DC3, NUDT2, NUP155, NUP43, NUP93, NUSAP1, OGT, OIP5, OR51Q1, OR7G2, PAM, PARP1, PCCA, PCDH7, PCNA, PDCD2L, PDCD6, PDE12, PGAP4, PGRMC1, PHAX, PHEX, PHLDA1, PITPNM1, PLAT, PNKP, POLR1C, POLR1F, PPIP5K2, PPM1B, PPM1F, PPP1R13L, PPP1R16A, PPP4R1, PPT2, PRDM16, PRICKLE2, PRKAR2B, PRKCI, PRPSAP1, PRRX1, PSEN2, PSMB8, PSMD1, PSMD12, PSMD14, PSMF1, PSPC1, PTGER1, PTGER4, PTPRF, PWP1, QDPR, QKI, QSER1, RAD23B, RAN, RASGRP3, RBP4, RCN2, REEP3, REPS2, RHBDL2, RHOC, RIPOR3, RNASE3, RNF103, RNF144B, RNF152, RNF2, RPGRIP1, RPL18A, RPL28, RPL37A, RPS6KA4, RRN3, RSAD1, RUNX1, S100A6, S100A8, S1PR1, SAFB, SALL4, SAMD9, SAT1, SCN1B, SDC2, SEMA3B, SEMA3G, SEPHS1, SEPTIN2, SERPINB5, SERPINF1, SERPINF2, SH3BP5, SH3GL2, SIX1, SKAP1, SLC12A4, SLC25A24, SLC25A51, SLC25A53, SLC29A2, SLC35C1, SLC39A3, SLC43A3, SLC68A1, SLC7A1, SLC9A1, SNCA, SNCAIP, SNTB2, SNX29, SP100, SPARC, SPHK1, SPON1, SRGAP2C, SRI, SRRM1, STAT4, STRADA, SUSD2, SUSD5, SYNJ2, TACC2, TADA3, TANK, TBC1D32, TGS1, THADA, THY1, TIMM23B, TJP3, TM7SF2, TMEM106C, TMEM109, TMEM132A, TMEM144, TMEM186, TMEM200A, TMEM200C, TMEM243, TMSB15A, TNIP3, TNPO3, TNS1, TOMM20, TOR1AIP1, TOR3A, TPMT, TRAT1, TREML1, TRIB1, TRIM69, TSC22D3, TSN, TSPAN1, TULP4, TXNL4A, UBE2D1, UBE2L6, UHRF1, UROD, VWA1, WDR72, WDR77, WDR82, XRN2, YWHAG, ZBED8, ZFAND5, ZFYVE21, ZMAT3, ZMPSTE24, ZNF177, ZNF251, ZNF28, ZNF367, ZNF438, ZNF45, ZNF451, ZNF557

Column: 1476-4598-12-70-S6.xlsx-c2_all_v3_1_symbols_7ARACNE_FAe-Unnamed_238
Genes (424): ABHD8, ABLIM3, ABTB2, ACADVL, ACOT8, ACP5, ACTL6A, ACTN4, ADD3, AEN, ALAS1, ALDH1A3, ANKFN1, ANXA4, ANXA5, ANXA7, AOX1, AP1S2, APEX1, ARF1, ARFGAP2, ARHGAP19, ARIH1, ARMCX1, ASPM, ASTN1, ATCAY, ATP2A2, ATP5F1B, ATP5F1C, ATP9B, B4GALT6, BANP, BHLHA15, BHLHE40, BMAL2, BMP5, BRAP, BSPRY, BUB1, C10orf90, C19orf25, C1GALT1, C1orf115, C1orf198, CA3, CAB39, CACNA1B, CALCOCO2, CALD1, CALML4, CAMK2A, CASKIN2, CCDC22, CCL17, CCN5, CCNB1, CCNE1, CCPG1, CD68, CD79A, CD81, CD9, CDC20, CDC5L, CDKL1, CDKN2AIP, CELF2, CENPN, CENPV, CEP43, CFC1, CFD, CHRNA2, CHRNA5, CKS1B, CLDN9, CLEC3B, CMBL, CMTM2, CMTM6, COL10A1, COL1A1, COL5A2, COMMD3, COMMD8, COX17, COX7C, CREB1, CRYBG2, CS, CSF2RA, CTH, CUL4A, CXCL8, CYP1A1, CYP1B1, DBI, DCBLD2, DENND1B, DGCR8, DHCR24, DLL3, DMKN, DNAJA1, DNAJC3, DOP1A, DUSP5, DUT, EBP, ECI2, EGR3, EHD3, ELOVL6, EPM2AIP1, ERCC1, ERF, ERGIC3, ERLIN2, ESYT3, EVA1C, FAM13A, FAM234B, FANCG, FARSB, FAXC, FCGR2C, FGFRL1, FHL2, FLRT2, FOXN1, FPR3, FYN, G6PD, GALC, GBP1, GCHFR, GCSH, GFRA3, GK5, GLG1, GLRX, GNAI1, GNG12, GNG13, GNPAT, GSTM3, H2AC17, HBEGF, HEBP1, HIP1R, HMGCS1, HMGN5, HMOX1, HS2ST1, HSD17B2, HSF2BP, ID4, IDI1, IER5L, IFIT3, IGF1R, IGFBP3, IHH, IL10RB, IL33, IL33R, IMP4, INA, IRF2, IRF8, ISCA2, ISG15, ITGA6, JOSD1, KCTD12, KDM5D, KIF14, KIF20A, KLHDC3, KLK3, L1CAM, LAMA4, LAPTM4B, LARP1, LBH, LHFPL6, LILRB4, LINGO1, LOXL3, LRP10, LTB, LYZ, MAGT1, MAP3K14, MAPK3, MBNL2, MBOAT1, MBTPS1, ME3, MED10, MEGF9, MET, MFSD6, MICAL1, MLYCD, MRPL21, MRPL35, MRPL47, MSANTD2, MSC, MSH3, MSI2, MTHFD2, MVB12B, MYO9A, NACA, NAGPA, NAMPT, NAT2, NCK1, NDUFS7, NEDD4L, NHLH2, NLRP1, NPC2, NPEPPS, NPTX1, NPW, NR3C1, NR4A1, NRIP1, NRTN, NUP58, NUPR1, NUSAP1, OGA, OR4C3, OR51G1, OR7G3, OTUD5, P2RY2, PAFAH1B1, PAK6, PARVA, PASK, PAX8, PCCB, PCMT1, PDCD4, PDHA1, PDIA6, PDLIM7, PDPK1, PECAM1, PEX2, PGK1, PIGM, PIGP, PIK3R4, PITX1, PLA2G12A, PLCXD1, PLEKHA1, PLXNB1, PNN, POLA1, POLE, POLR3H, POP7, POU2F3, PPA1, PPIF, PPM1A, PPP1R14A, PPP2R5A, PPP4C, PPP4R2, PRAG1, PRDM1, PRKCSH, PRMT7, PROM1, PRPF6, PSKH1, PSMD11, PSMD13, PTGES, PTGES3, PTN, PTPN12, PTTG1, PVR, QSOX1, RAB11FIP1, RAB3B, RAB6B, RAB8A, RABGAP1, RARRES2, RB1, RB1CC1, RBM39, RBMS3, RBPMS2, RCSD1, RHBG, RHEB, RIMKLB, RNF13, RO60, RP2, RPL14, RPS16, RPS6, RSPH3, RSPO3, RUNX1, SAR1B, SCGB1D1, SCNN1B, SDC3, SDCBP, SEC63, SECTM1, SERPINA6, SESN3, SET, SFI1, SH2D5, SKAP1, SKIC8, SLAMF7, SLC13A5, SLC22A15, SLC37A2, SLC39A14, SLC4A5, SLC75A1, SLC7A11, SLC7A6, SMAD9, SMC6, SMYD5, SNRNP200, SNX16, SOCS5, SP140, SPATA19, SPATA20, SPI1, SPINT2, SPIRE1, SRI, SSBP2, SSPN, STC1, STRADB, STX7, SULT1A1, TAB1, TAOK2, TBC1D9, TBL1XR1, TCF7L2, TDRD7, TFAM, TMED3, TMEM127, TMEM138, TMEM176B, TMEM222, TMEM51, TNFSF18, TNNC1, TOB1, TPCN1, TRAF3IP3, TRAPPC5, TRIB2, TRIL, TRIM25, TRIP11, TRIT1, TSC22D2, TSLIG3A, TTC39B, TUBA3D, TXNL1, TXNRD1, TYRO3, UAP1, UBE2B, UBE2D2, UBR5, UNC5A, UPB1, USP10, UTF1, VAV3, VCP, VDR, VPS18, VPS45, VPS8, VWA3B, WDR19, WIPF2, WNT11, WNT8B, XK, XRCC5, YIPF6, ZBTB38, ZCCHC14, ZCCHC7, ZFP36, ZMAT3, ZNF160, ZNF280D, ZNF33A, ZNF84, ZSWIM8, ZW10

Column: 1476-4598-12-70-S6.xlsx-c2_all_v3_1_symbols_7ARACNE_FAe-Unnamed_239
Genes (429): AARSD1, ABCC6, ABCD1, ABHD2, ABL1, ACE, ACE2, ACLY, ACOX1, ACTR3, ADAM10, ADAM9, ADAMTSL1, ADARB1, ADORA2B, AGFG1, AIM2, AK2, AKAP1, AKAP7, ALG1, ALPG, ANAPC13, ANKRD26, APOOL, AQP3, ARAP2, ARF4, ARHGAP11A, ARHGAP32, ARL6, ARMCX6, ARPC4, ASB3, ATP2A2, ATP2A3, ATR, AVPR2, BARD1, BBC3, BBOX1, BBS4, BCAS1, BCAS2, BCAT1, BECN1, BET1, BID, BLMH, BNIP5, BTG2, BUB1, BUB1B, C3, C6orf132, CAAP1, CACNB1, CAMK2B, CASP6, CBLB, CC2D1B, CCDC28A, CCL19, CCL4, CCNB1, CCND1, CCNE2, CCNG1, CCNT2, CCR2, CD52, CDC5L, CDCA7, CDK14, CDK2AP2, CHRDL1, CHSY1, CIAO1, CIRBP, CKS1B, CLSPN, COL15A1, COL1A1, COMP, CORO1C, COX6A2, CP, CPA3, CPED1, CPLX1, CRACDL, CRISP3, CRK, CRMP1, CSDC2, CSNK1A1, CTC1, CTDSPL, CTSL, CUBN, CYB5A, CYTL1, DCPS, DDX3Y, DGAT1, DLG2, DLX2, DMTF1, DNAI1, DNAJC9, DNASE1L1, DNM1L, DNMBP, DOK5, DPAGT1, DPM1, DRD5, DTNB, DTX3L, EAF2, EBF1, EEF2, EGF, EGR2, EGR3, EIF1AY, EIF2A, ELMO1, ENO2, EPB41L3, ERAP2, EVX1, EXPH5, FAAP20, FANCD2, FASTKD1, FAT2, FBL, FBXL18, FBXO9, FCMR, FH, FIG4, FILIP1L, FKBP4, FN3KRP, GAREM1, GARIN5A, GFOD1, GHR, GIPR, GLB1L, GLRX, GMNN, GNG4, GNPNAT1, GPD2, GPR155, GPR161, GPT2, GRIK5, GRTP1, GSDME, GSE1, GTF2H4, GUSB, HACD2, HAPLN1, HBS1L, HELZ, HEPH, HERC4, HLA-DQA1, HMGA2, HOPX, HOXD1, HPCA, HS6ST3, HSPA9, ICAM3, IDH3A, IFITM1, IGF1R, IGF2BP2, IKZF2, IL2, IL6ST, IMPDH1, INA, INSYN2A, INTS7, IPO13, ITGAE, ITGB1, KCNAB1, KCNK1, KCNMA1, KCP, KCTD10, KDELR2, KLF3, KLK8, KPNA1, KPNA2, KRT13, LAIR2, LAT2, LETMD1, LGR4, LHX1, LIMD2, LNPK, LPAR3, LRP2, LRRC8B, LSM4, MAGEF1, MALSU1, MAN1A1, MAP2K5, MAP3K20, MAP4K4, MBOAT1, ME3, MEA1, MED15, MED20, MEF2D, MEGF6, MEOX2, MIPEP, MLF1, MLLT3, MMP15, MMP2, MORF4L2, MPHOSPH6, MRPS31, MSH5, MSRB2, MTDH, MTHFD1, MTOR, MTX2, MYO10, MYO5A, MYOM2, N4BP1, NACA, NAMPT, NCAPG2, NDUFAF1, NECTIN2, NELL2, NEU4, NFKBIZ, NLRP4, NNAT, NOLC1, NOTCH1, NPPB, NR1H2, NR1H3, NR1I2, NR3C1, NSMF, NSUN6, NUB1, OPN3, OR2Z1, OR4S1, OR7A10, ORC1, P4HA2, PABIR1, PACSIN3, PALMD, PDCD6IP, PDLIM7, PDPN, PDXP, PENK, PHYHIPL, PI3, PIK3R2, PITPNC1, PLAC8, PLAC8L1, PLCL2, PLEKHA2, PMEPA1, PODXL, PPFIBP2, PRMT2, PSMB9, PSME1, PSME4, PUS1, PXMP2, PXMP4, R3HDM1, RAB17, RAB20, RAB24, RAB30, RABGAP1, RALGPS1, RAPGEFL1, RBL1, RBP4, RCN1, RCOR3, REPS2, RESP18, RGMA, RGS2, RHOBTB3, RHPN2, RNASEH2A, RNF115, RNF146, RNF183, RNF4, RORB, RPIA, RPS6KA4, RRM2, RRP1, RSPRY1, SAR1A, SATB1, SBNO2, SCCPDH, SDC2, SDC3, SDHA, SEC14L2, SEC24C, SELP, SEMA5A, SERPINA3, SERPINE1, SERPING1, SFRP1, SH3TC1, SHC4, SHMT1, SIK3, SIM2, SIPA1L3, SLC16A7, SLC24A4, SLC25A22, SLC25A27, SLC27A2, SLC39A6, SLC4A10, SLC6A11, SLC71A1, SLCO4A1, SLK, SMARCA2, SMOX, SNAI1, SNAPC1, SNED1, SNRPA, SOX8, SPARCL1, SPC24, SPIC, SPOCD1, SQLE, SRGAP3, SSTR2, STAT6, STBD1, STRBP, SYN2, TAOK3, TATDN1, TCF21, TCIRG1, TDRD3, TENM1, TFPI, TGFBR3, THOC3, THRA, THSD1, TIMM13, TIMP3, TIRAP, TK2, TMOD3, TMPO, TMX1, TNFAIP2, TNS4, TOM1L1, TP63, TPT1, TRAPPC3, TRIP6, TRRAP, TSC22D1, TST, TUBB4B, TUSC3, UBE2D3, UBE2H, UBE2L3, UPP1, VSNL1, WIPI1, WNT2B, XBP1, ZBED4, ZBTB41, ZC3H12A, ZDHHC24, ZFP36, ZNF160, ZNF33B, ZNF44, ZNF593, ZNF654, ZNF700, ZNF785

Column: 1476-4598-12-70-S6.xlsx-c2_all_v3_1_symbols_7ARACNE_FAe-Unnamed_240
Genes (425): ABCB10, ABCC9, ABHD11, ACHE, ACTR3B, ACVR1, ADD3, ADGRG1, ADRB2, AGPAT4, AGR3, AGTR1, AGTR2, AKR7A3, ALDH1A2, ALDH3A2, ALDH6A1, ALOX5, ANAPC5, ANKS1A, ANP32E, APBA2, APOC1, ARF4, ARGLU1, ARL1, ARTN, ATAD2, ATOSB, ATP1A2, AXIN2, AZGP1, BCAP31, BICD1, BID, BRICD5, BRIX1, BTBD2, C8G, CACNA2D4, CACNB2, CALCRL, CAMK1D, CAMK2D, CAPN5, CASP7, CASZ1, CCDC50, CCL20, CCL8, CD1E, CD27, CD320, CDC25A, CDK7, CDKN1C, CELA2B, CFB, CFH, CHAC1, CHL1, CHRNA4, CITED2, CKAP2, CLCN5, CLDN8, CLSTN2, CNKSR3, COL16A1, COX7B, CRIM1, CTSA, CTSC, CTSK, CYCS, CYP2C18, CYP2D6, DAPK3, DAZAP2, DCP2, DCTN3, DCTN4, DCUN1D2, DDB1, DDIAS, DEPP1, DGKZ, DHX33, DKK1, DKK2, DNAJB2, DNAJB6, DOP1B, DPF1, DPT, DPYSL4, DUOX1, DZIP3, E2F6, EBF3, EDEM1, EDIL3, EFNB3, EHD2, EIF2B4, EIF3L, ELF4, EMC9, EMP3, ENTPD2, ENTPD7, EPB41L1, EPB41L4A, EPSTI1, ERCC1, ERO1A, EWSR1, F3, FAH, FCN1, FGFR2, FMR1, FXYD5, FYN, FZD4, FZD8, G6PD, GABARAPL1, GADD45GIP1, GCSH, GIPR, GJB5, GLRA3, GON4L, GPD2, GPRASP3, GRAMD4, GSC, GSPT1, H2AC25, HABP2, HACL2, HAPSTR1, HDAC11, HELQ, HLA-A, HLA-DMA, HLA-DRB1, HMG20A, HMOX1, HOXA10, HOXB6, HSPA13, HSPH1, HTRA1, IFI6, IFIT2, IFT25, IFT52, IFT88, IGF1, IGF2BP1, IGFBP2, IGFBP7, IGFL4, IL15RA, IL20RA, IMMP2L, IPO5, IREB2, ISL2, ISYNA1, ITGA6, JADE3, JAM2, JUNB, JUND, KANSL2, KAT6B, KCNA1, KCND2, KCNK15, KIF1B, KIT, KLF11, KLF2, KLF5, KMT2C, KPNA4, LASP1, LECT2, LETMD1, LMNB1, LONP1, LOXL1, LRATD1, LRG1, LXN, LYPD6, MAF, MAFF, MALL, MARCHF2, MARCHF8, MARCKS, MBOAT7, MDH1, MED31, MFGE8, MGA, MGAT5B, MIA, MINPP1, MIS18BP1, MMP2, MOCS3, MPG, MPP2, MPZL2, MRS2, MT1M, MTMR2, MTMR8, MYH11, MYH4, MYH9, N4BP2L1, NARF, NBEAL2, NCOA6, NDUFA9, NDUFC2, NDUFS3, NEK2, NEK6, NIBAN1, NME4, NMT2, NOL6, NOLC1, NOTCH3, NPB, NRARP, NRAS, NSUN3, NTSR2, NUDT1, NUP133, NUP93, OAS1, OGDH, OLFML3, OR10K2, OR51I1, PABPC3, PABPC4, PALLD, PAPPA, PCCA, PCGF5, PCK2, PCM1, PDCD7, PF4, PFKP, PGLYRP2, PHLDB1, PIK3R3, PIP5K1C, PITX2, PKIA, PLAGL2, PLCG1, PLEC, PLEKHB2, PLOD3, PNPLA3, POGLUT3, POLA2, POLE3, POLK, POM121, POP4, POU2F1, PPARG, PPM1F, PPP2R2A, PRDM12, PRDM14, PRKAR1A, PRNP, PROC, PRR5L, PSCA, PSMD13, PSME2, PSME3, PTTG1IP, QKI, RAB40B, RACGAP1, RBM6, RCHY1, REEP1, RER1, RESF1, RFC5, RFX5, RGS2, RHOD, RIMS3, RIN2, RNPEP, ROBO3, RPL10, RPL24, RPL31, RPL34, RRBP1, RRP8, RTP1, SAG, SEMA3E, SEMA3F, SERPINB5, SESN1, SGCE, SGMS2, SH3BP4, SLC15A1, SLC19A1, SLC20A1, SLC30A1, SLC31A1, SLC39A4, SLC7A11, SLC9A1, SLCO3A1, SLCO5A1, SMAD1, SMARCE1, SMTN, SNRNP25, SORT1, SOS2, SP6, SPATS2L, SPC24, SPOPL, SRPX, SRSF10, ST3GAL6, STAMBP, STXBP6, SULT2A1, SYNE3, SYNJ2BP, SYNPO, SYT11, TAGLN2, TALDO1, TATDN2, TAX1BP3, TBC1D14, TCP11L2, TEK, TFDP1, TFPI2, TFRC, TG, TGFBI, THOC7, THSD4, TMBIM1, TMCC2, TMEM106B, TMEM234, TMTC1, TNFAIP8, TNFRSF1A, TNFRSF4, TNFRSF9, TNS1, TOP2A, TOR3A, TPD52L2, TPR, TPT1, TRIM28, TRMT1, TRPC7, TSPO, TUBB2B, TXN, UACA, UBAP2L, UBIAD1, UHRF1, UPP1, UVRAG, VAMP1, VEGFC, VMA12, VSIR, VTN, WASHC4, WBP11, WDR77, WFS1, WIPF1, WNT6, WNT7B, XBP1, YBX1, ZFAND1, ZGPAT, ZKSCAN1, ZNF117, ZNF154, ZNF488, ZNF524, ZNF608, ZSWIM8, ZSWIM9, ZWINT

Column: 1476-4598-12-70-S6.xlsx-c2_all_v3_1_symbols_7ARACNE_FAe-Unnamed_241
Genes (414): ABHD13, ABHD5, ABI1, ABT1, ACAP1, ACBD3, ACTG1, ACVR1B, ADAM23, ADCK2, ADCY7, ADCY9, ADGRA2, ADH7, ADM, ADTRP, AK4, AKAP13, AKR1C3, AKR7A2, ALYREF, ANKLE2, ANKRD10, ANXA8L1, ANXA9, AOC3, AP5S1, AP5Z1, APEX2, ARHGAP30, ARHGEF3, ARL4A, ATF5, ATP2B2, ATP5MC3, ATP7A, AXL, BAAT, BARHL2, BCAR3, BDH2, BGN, BIN3, BMP2K, BMPR2, C2CD2, C4B, C5AR1, C6orf136, C7, C9orf40, CA14, CACNA2D2, CACNB3, CAMKK1, CAP2, CAPG, CARHSP1, CASC3, CCL21, CCL23, CCN2, CCND1, CCNE2, CCNL1, CD48, CDC42BPA, CDC42BPB, CDCA5, CDCA7, CDK2AP1, CDK4, CDK5R1, CDT1, CEP44, CERS6, CGNL1, CHCHD2, CHD6, CHST2, CLBA1, CNOT9, COL4A2, COL4A5, COL6A1, COMT, COX7B2, CP, CPEB4, CR1, CREB1, CREB3, CRIP2, CRKL, CRLF1, CTDSP2, CXCL2, CXCL8, CYP1B1, CYP4F22, CYTH2, DBI, DDIT4, DDOST, DDT, DENND4B, DHRS2, DIPK2A, DLK1, DMXL1, DNALI1, DNPH1, DOCK5, DOP1B, DSC2, DSG2, DST, DUSP19, DUSP5, DYNC1I1, E2F7, EFHD2, EIF5, ELAVL1, EPCAM, EPHA4, EPM2A, ESPL1, ESRP1, ETV1, EVI2B, EXOC5, EXOC6B, EXOSC4, F7, FADS2, FARSA, FCGR2B, FHDC1, FKBP2, FOXL2, FOXO1, FOXS1, FRMD5, FRMPD2, FRYL, FSHB, FUT4, GAA, GAB2, GABRE, GALNT4, GGH, GHDC, GHR, GK3, GLA, GLI3, GLRB, GLS, GPAT4, GRIN1, GRPEL1, GSDME, GUK1, H4C8, HAUS4, HCK, HIGD1A, HINT1, HLA-DRA, HNRNPA2B1, HNRNPU, HOXB6, HOXB7, HOXB9, HOXD8, HSPA4, HSPA6, HSPB2, HSPH1, IDS, IFI44L, IFITM2, IGSF8, INF2, INPP1, INPP5A, IQCE, IRX3, ISCA1, ITFG1, ITIH5, ITPR3, JAML, KCNJ4, KCNN4, KHDRBS1, KIAA0232, KIAA1217, KIF11, KIF15, KLF9, KLHL24, KPNA2, LARP6, LCOR, LGI3, LONP1, LPIN1, LPP, LRATD2, LRRC23, LRRC8B, LSG1, LSM14A, LTBP1, LYN, MAF, MAN2A1, MAOA, MAP3K5, MAP4, MAPK6, MARF1, MATR3, MAVS, MCC, MCOLN3, MDGA1, MET, MGAT3, MGST2, MIOS, MIPOL1, MKRN1, MORC3, MSMO1, MSRB3, MXRA7, MYC, MYH9, MYLK, MYO10, NAB1, NAT10, NAT9, NCAPD2, NCF4, NDC80, NDUFAF4, NEK9, NFE2L3, NID2, NRGN, NT5E, NTRK2, NUP153, NUP210, NUP58, OLFML1, OMD, OPTN, OR10K1, OR51I2, ORM1, OSBPL1A, PAK5, PAM, PCTP, PDCD1, PEX2, PGD, PHACTR4, PHTF2, PHYH, PIM1, PLCB2, PLEKHG1, PLK1, PLPP6, PNMA1, POP4, PPP3CC, PPRC1, PRKACA, PRKCI, PROS1, PRP4K, PRPF4, PSMC2, PSME2, PTK2, PTRH2, QDPR, QSOX1, RAB2A, RAB40C, RALA, RARRES2, RBM33, RBPJL, RCBTB2, REST, RIDA, RIF1, RPAP2, RPL37A, RPS6KA5, RSPH14, RSU1, RTN4, S1PR5, SCAMP1, SCD, SCN1B, SDC4, SDHB, SEC13, SEC24D, SEH1L, SELENOP, SEMA6A, SEPTIN8, SERPINA5, SFSWAP, SH2B1, SH2D1A, SHISA2, SLC16A3, SLC19A2, SLC29A1, SLC3A2, SLC67A2, SLC6A19, SLC7A5, SMC1A, SMC6, SMCO4, SNU13, SOD1, SORL1, SPC25, SPG7, SPHK2, SPMAP2, SSBP3, SSR3, ST6GAL2, SYCN, SYNM, SYT12, SYTL2, TACSTD2, TBC1D13, TBC1D31, TBCB, TBXT, TENT4A, TFF3, TGM2, THBS1, THRAP3, TIMM17A, TIPRL, TK2, TMEFF1, TMEM123, TMEM14B, TMEM164, TMEM230, TMEM245, TMOD2, TNFAIP2, TP53BP1, TP53INP1, TRIM27, TRIM5, TSHB, TSPAN7, TSPAN8, TST, TTI1, TUBG1, TUT7, TWF1, UBE2N, UBE3C, UFD1, UNCX, UQCR10, URI1, USP5, UTS2B, VAMP7, WDR48, WIPI1, WRN, WWC1, XPO6, YEATS4, YWHAE, ZC3H3, ZCCHC3, ZDHHC3, ZFP36L2, ZFX, ZHX3, ZMIZ1, ZNF37A, ZNF471, ZNF593, ZNF669, ZRANB1

Column: 1476-4598-12-70-S6.xlsx-c2_all_v3_1_symbols_7ARACNE_FAe-Unnamed_242
Genes (418): AASS, ACADM, ACAT1, ACOX1, ADCY9, ADD3, ADGRB2, ADH1C, AHNAK, AK1, AKNA, AKT3, ALDH1A2, ALDOA, AMD1, ANAPC5, ARHGAP1, ARID3A, ARID3B, ARIH2, ARPC4, ASMTL, ASNS, ATG13, ATP2B3, ATRX, AURKA, BACE1, BAMBI, BCAT1, BICC1, BICD2, BMPR1A, BNIP3, BRCA1, BRD3OS, BRD9, BTN2A1, BUB1, C19orf12, C1QA, C2CD3, C3orf18, C6orf62, C9, CAB39L, CACFD1, CACNB4, CASP1, CASP8AP2, CASQ1, CCDC121, CCDC43, CCL20, CCL22, CCNE1, CCNF, CCNG1, CCSER1, CD180, CD24, CD36, CD38, CD79A, CD82, CD93, CDC45, CDK16, CDK17, CENPW, CES1, CHST2, CIMAP1B, CIP2A, CISH, CLEC10A, CLEC1B, CLEC2B, CNIH3, COG1, COL1A1, COL25A1, COL27A1, COL2A1, COL4A5, COL5A2, COL6A2, COPS7B, COX20, COXFA4, CRADD, CSF2RA, CSRP1, CTBP2, CTNNAL1, CTSA, CXCL12, CYRIA, DCAF1, DCAF8, DCLK1, DDR2, DENND4C, DENND6A, DHRS2, DHX16, DIAPH1, DLG4, DMAC2L, DNAJB6, DNASE1L2, DNMT3L, DUSP3, EIF1AX, EIF3F, EIF5A2, ELOVL1, EMC3, EMID1, EMILIN1, ENDOD1, ENO3, ENPEP, EPB41L4A, EPB41L5, ERRFI1, ESM1, ETV4, EXT1, F10, F9, FAM234B, FARSB, FBP1, FCHSD2, FDFT1, FEV, FH, FHDC1, FHL1, FILIP1, FOSL1, FSAF1, FSHR, FUBP1, FUOM, FYN, FYTTD1, GARIN1A, GBP5, GEMIN6, GFI1, GLA, GLUD2, GNPDA1, GPCPD1, GRHL1, GRIN2A, GRK5, GUCY1A1, H1-4, H2BC14, H2BC21, H2BC5, HDAC5, HEY2, HIGD1A, HLA-DMB, HLA-E, HM13, HMGA1, HMGA2, HMGCL, HOOK3, HSPA12A, HTR7, IFI30, IFIT3, IFNB1, IPMK, IRX5, ITGAX, ITPK1, KAT7, KCNJ11, KCNJ2, KCNN1, KDSR, KERA, KIF4A, KIF5B, KIT, KLHL9, KRT6B, KRT7, LAMC1, LAMTOR5, LDHB, LHX5, LIMK2, LKAAEAR1, LSR, MAFB, MAGEC1, MAK16, MAN1C1, MAOB, MAP9, MAPK7, MARCHF3, MARK4, MBD3, MCM5, MCTP1, MET, MFAP2, MFAP3, MICALL2, MLPH, MMRN1, MNDA, MPRIP, MRPL30, MRPL36, MTSS1, MX1, MYH3, MYL4, MYO10, MYO1A, N4BP1, NAMPT, NBEA, NCAPH2, NCOA2, NCOA4, NDUFA6, NEBL, NENF, NFATC2, NGEF, NHERF2, NMT1, NPAS2, NPPA, NR2F1, NRIP1, NUSAP1, OR52D1, OR6Y1, ORC1, ORC5, P2RX4, PALMD, PARN, PBK, PCBP2, PCDHB10, PCM1, PCNP, PDLIM1, PGAM1, PHF3, PHIP, PHLDA1, PIM1, PKN2, PKP1, PLAC9, PLK1, PLP2, PLPP7, PLXNB3, PLXND1, PMCH, PNLIP, PNN, PNPLA2, POLR2D, POM121, POR, PPARGC1B, PPP2R1A, PRG3, PRKACB, PRKCB, PRSS3, PSMC2, PSMC5, PSPH, PTGFR, PTH1R, PTK2, PTPN11, PTPRJ, PUDP, PVR, R3HDM4, RAB1A, RAB28, RAB3GAP2, RAB4B, RALGDS, RAMP1, RBBP4, RBM47, RDH11, RECQL4, RFC3, RGSL1, RIOX2, RIPK4, RND3, RNF138, RPL32, RRM1, RRM2, RRP15, RSAD1, RSPO1, RUFY2, SCAMP1, SEC11A, SEMA5A, SEPTIN5, SERPINA10, SERPINB1, SHROOM3, SIRPB1, SKA2, SKAP2, SLC12A6, SLC14A1, SLC18B1, SLC1A4, SLC25A4, SLC25A6, SLC2A3, SLC36A1, SLC5A6, SLC5A8, SLC7A1, SLC9A1, SLC9A9, SLCO4A1, SMAD2, SMAGP, SMARCA5, SMC5, SMDT1, SMPD4, SMYD5, SNAP25, SNRPD3, SORL1, SPAG5, SPDEF, SPIRE1, SPP2, SPRED3, SPRR1A, ST13, STAG2, STX17, STYXL1, SYNC, SYT6, TACC1, TAFA2, TAGLN2, TAGLN3, TAOK1, TAPT1, TCEAL8, TCN2, TCTN2, TET3, TFG, TIMM8B, TIMP1, TIMP3, TK1, TKFC, TMEM165, TMEM177, TMEM87A, TMOD3, TNFAIP2, TNFRSF21, TNS3, TOR1B, TPD52L1, TPI1, TPM2, TRIM29, TSG101, TTLL4, TUBA4A, TUBB2A, TXNIP, UCN, UNC13C, UPF3A, UQCC3, USP19, USP48, WIPI1, WNK3, WT1, ZFAND6, ZFP36, ZFP36L1, ZNF107, ZNF160, ZNF254, ZNF43, ZNF593, ZNF706

Column: 1476-4598-12-70-S6.xlsx-c2_all_v3_1_symbols_7ARACNE_FAe-Unnamed_243
Genes (413): ABAT, ABCA1, ABCF2, ACAA1, ACADM, ACSL1, ACVR2B, ADAD1, ADAMTS10, AIF1L, AK2, AKR7A2, ALDH1L1, ALDH4A1, ALPK2, AMPH, ANAPC7, ANK3, ANKRD36B, APOBEC1, APOL1, ARHGAP45, ARHGEF39, ARL1, ARPC2, ASAH2, ATF4, ATG9A, ATL3, ATP6AP2, ATP6V1G1, ATXN3, AURKB, B4GALT6, BAG1, BCAP29, BICC1, BLOC1S6, BMI1, BRCC3, BST2, BUB1B, C5AR1, CA13, CABP1, CACHD1, CACNA2D3, CAPN3, CASP4, CAST, CASZ1, CBX1, CCL25, CCR7, CD151, CD5L, CDC27, CDCA2, CDH2, CDK9, CEACAM4, CENPK, CEP68, CFAP161, CFAP184, CHL1, CHRNA4, CHRNA7, CKMT1B, CLEC4A, CLK3, CNOT7, CNTNAP2, COMMD4, COQ10B, CORO1B, CPT2, CSE1L, CTDSP2, CUL1, CXCL9, CYB561, CYB5A, CYB5B, CYBA, CYC1, CYTH3, DALRD3, DAPK1, DCAF7, DCC, DCLRE1B, DCTD, DDX25, DHCR7, DLC1, DNAJB12, DNAJC10, DNM2, DTL, E2F7, ECSIT, EGR4, EHMT1, EIF3B, ELAVL1, ELL, ENO1, EPDR1, ERBB3, EWSR1, EXO1, FABP5, FAM162A, FAM32A, FBXO9, FCGR2B, FGF19, FGF5, FGFR4, FH, FLT1, FOXO4, GABBR2, GALE, GALR1, GAREM1, GAST, GGTA1, GJA1, GJC1, GLDC, GLO1, GLUD1, GMPR, GPATCH4, GPD1L, GPSM2, GSPT1, GTF2H3, GTPBP2, GUK1, H2AZ1, H3-3B, H3C7, HBA1, HERPUD1, HHAT, HK2, HMGA1, HMGCR, HMGXB4, HMX2, HNRNPDL, HOXA5, HS3ST4, HSPA5, HSPA8, IFIH1, IGFBP6, IGSF21, IL6R, IP6K3, IQGAP1, IRS1, IRX5, ITGAV, JUND, KAT2A, KCNAB1, KCND3, KCNK3, KEAP1, KIF3A, KLHL7, KMT5B, KPNA2, KRT19, KRT78, KRTAP2-4, L1CAM, LILRB4, LLGL2, LMO1, LMO7, LRP12, LRRC49, LRRFIP1, MAGEB2, MAGED2, MAGOH, MAMDC2, MAMLD1, MAN1A1, MAP1A, MAP4K3, MAPK7, MAPRE1, MBNL1, MCAM, MDC1, METRNL, MGST3, MIB1, MLF2, MMP14, MMP9, MPHOSPH8, MPHOSPH9, MRPL11, MRPL48, MRPS10, MRPS33, MRPS34, MTRES1, MTURN, MUC13, MYC, MYO16, MYO19, NAA10, NAA15, NCAM1, NCKAP1L, NCOA2, NCOA3, NCR2, NDUFS7, NDUFV1, NEDD1, NEUROG1, NFKBIA, NHLH1, NINJ1, NPAS2, NPL, NRIP1, NT5DC1, NUP214, NXNL2, OLR1, OR10C1, OR52H1, OR6K3, OSGIN2, PA2G4, PABPN1, PALM, PAPOLA, PAPSS2, PARK7, PARP12, PARP8, PARPBP, PCMT1, PCNP, PCOLCE2, PDCD4, PDIA4, PGF, PHLDA1, PIK3R1, PITPNC1, PLCXD2, PLEKHG6, PML, PMPCB, PNOC, PNPO, PNRC1, POGZ, POLD4, POLE3, POLR2L, PPL, PPM1E, PPP1R3B, PPP2R1B, PPP4R3B, PRKACG, PRR16, PRTN3, PSG9, PSMC6, PSORS1C2, PTBP3, PTPRB, PTPRC, RACGAP1, RAD1, RASD1, RCN1, RECQL, RELL1, RETSAT, RHOB, RIF1, RIMKLB, RIOK3, RNF125, RNF128, RNF14, RPL4, RPS26, RRAD, RRS1, RSPO2, SAR1B, SCAMP2, SCGB1C1, SCNN1B, SCRN1, SERPINF1, SF3A3, SHC3, SHISA6, SHROOM3, SIRAL1, SIRT6, SKAP1, SLA, SLC11A2, SLC15A1, SLC16A1, SLC20A1, SLC22A23, SLC25A27, SLC25A37, SLC35E1, SLC3A2, SLC4A10, SLC7A6, SLC9A9, SLC9B1, SLIT2, SMYD5, SNAP47, SNRNP27, SNRPD1, SNRPD3, SOX13, SPATA18, SPATA6, SPOCK2, SPRED2, SREBF1, SRGAP1, SRGN, SRRT, SRSF11, SRXN1, SSPN, STAM, STBD1, TAF7, TBCA, TBL1X, TBXT, TELO2, TFAP2B, TGM2, TKT, TMED9, TMEM100, TNFSF15, TNFSF4, TNS3, TOLLIP, TOR1AIP2, TOR1B, TPT1, TRIM25, TRIM37, TRRAP, TSLP, TTR, TUBA1A, TUBG1, TWIST2, TXNDC11, TXNIP, UBE2A, UBE2W, UGT1A5, UPF2, VAMP8, VAPB, VGF, VXN, WDHD1, WDR6, WNT5A, WSB1, ZBTB1, ZC3H12B, ZFYVE26, ZFYVE9, ZHX2, ZIC2, ZMYM1, ZMYND11, ZNF101, ZNF138, ZNF195, ZNF45, ZNF467, ZNF580, ZNF608, ZNF638, ZNF750, ZNF823, ZNF875, ZWILCH

Column: 1476-4598-12-70-S6.xlsx-c2_all_v3_1_symbols_7ARACNE_FAe-Unnamed_244
Genes (410): AADAC, AASS, AATF, ABCC6, ABR, ACKR1, ACOX2, ACTL6A, ACTR5, ADAM19, ADCY6, ADD3, AKAP10, AKR1C2, ALDH1A3, ALDH5A1, ALG12, AMT, ANAPC5, ANGPTL4, ANKRD2, ANLN, ANXA4, AP1G2, APP, AQP5, AREG, ASB2, ASPM, ATF3, ATIC, ATP1B1, ATP2B2, ATP8B1, AURKB, B4GALNT1, BAMBI, BARD1, BBS2, BCAS1, BCL2, BGN, BMP6, BMPR1B, BTF3L4, BTG1, C1D, C2orf76, CACNA1S, CAPG, CARS1, CBR3, CCDC88A, CCNYL1, CCT6A, CD248, CD3G, CDC34, CDC42, CDK1, CENPH, CEP135, CEP350, CFAP97, CFD, CGNL1, CHD1, CHI3L1, CHML, CHORDC1, CHPF2, CHPT1, CLEC2B, CLIC3, CLYBL, CNOT8, CNPY3, CNTN2, COG5, COPS8, COPS9, CORO1A, COXFA4L2, CPSF2, CSK, CSNK2A2, CTSB, CTSV, CUL7, CXCL12, CXCL6, CXCL9, DAB2, DAZAP2, DBH, DCLK1, DCSTAMP, DDX1, DENND2A, DHRS7B, DLC1, DNAJC1, DNAJC15, DRG1, E2F8, EDNRA, EEF1D, EHF, EPB41L1, EPB41L2, EPB41L5, ERP44, ETFBKMT, EXOSC8, EZR, F11, F7, FABP5, FAM149B1, FAM174B, FBXL18, FGF9, FLT1, FMNL3, FN3K, FNBP1, FUBP1, FUT4, FXYD5, FYN, GATAD1, GBP2, GCNT2, GLA, GLOD4, GPNMB, GPRC5A, GRIN2B, GRP, GTF2A2, H2AC6, H2BC9, HDAC1, HDAC11, HDAC6, HERC4, HERC6, HEXA, HGSNAT, HIVEP2, HLF, HMGN1, HOMER3, HOOK2, HOXB13, HPCAL1, HS3ST3B1, HSD17B6, HSPB8, HSPG2, HYDIN, IER2, IFI30, IFIT3, IFITM2, IFT80, IGF2, IKZF1, IL1B, IL1RAP, IL21R, INHBB, INTS11, IQGAP2, IRF9, IRX5, ITGA2, ITGA7, IVL, JUN, KCTD7, KDELR2, KIF14, KIF20B, KIF26A, KIF5C, LAMC2, LAPTM4B, LDB2, LECT2, LIG1, LIMK2, LMF2, LRP1, LRP2, LRP8, LRRK1, LSM4, LUC7L2, LYZ, MAFG, MAP1B, MAP2K1, MAPKAPK2, MAPKAPK3, MAT2A, MATCAP2, MATN2, MCM3, MCM8, MECOM, METAP2, METTL4, MFN1, MIEF1, MIF4GD, MINPP1, MKX, MLPH, MMACHC, MMP1, MNT, MPDZ, MSH2, MT1X, MTA1, MTCH1, MUC3A, MUSTN1, MYB, MYO19, MYO1F, MYOM2, NDRG3, NDUFA2, NEMP1, NEU1, NFRKB, NGF, NIPBL, NLRP6, NPB, NPTX2, NR5A2, NRTN, NTN1, NUDC, NUP107, ODC1, OLFM4, OLIG3, OPHN1, OR1C1, OR2L8, OR5V1, OSGIN1, P2RX1, P2RY13, P4HA2, PANX1, PCDH8, PDE6C, PDLIM1, PDSS1, PELO, PEX14, PGPEP1, PHF21A, PHYH, PI4KA, PICALM, PIN4, PIP4K2A, PKIB, PLAAT3, PLCB3, PLEKHA1, PLEKHH2, PLOD2, PLXDC2, PLXNA3, PNISR, POLR1E, POP1, POU3F1, PPM1K, PPP1R15A, PRDX1, PRKAR1A, PRPF40A, QTRT2, RAC1, RAD1, RAE1, RAET1E, RARB, RBBP8, RBMS2, RCC1, RHPN2, RIMS3, RINT1, RIPOR1, RIPOR2, RNASE6, RNF138, RNF220, RPL11, RPL12, RPL13A, RPRD1A, RPS13, RPSA, RSBN1, RXYLT1, S100A11, SAMD4A, SAP30L, SCD, SCD5, SCG2, SCN11A, SCNN1A, SCRN3, SDC1, SEC14L3, SELENOS, SEMA6A, SENP1, SEPTIN2, SFRP2, SHCBP1, SIKE1, SKIC3, SLC18A3, SLC25A24, SLC25A28, SLC25A36, SLC7A1, SLC7A11, SLC7A7, SMAD5, SMARCA2, SNRNP35, SNRPB, SOCS7, SPACA1, SPINT1, SPOCK1, SPON2, SRPK2, SRRT, STX12, SULT1E1, SYTL5, TAL1, TANC1, TBL2, TBX6, TCAF1, TDRD6, TGFBRAP1, THBS2, TIMP4, TJP2, TMEM143, TMEM59L, TMEM82, TMPO, TNFRSF1B, TPM1, TPX2, TRIB1, TSPAN33, TSPY1, TTC33, TXN, UBA6, UBE2G1, UBTD2, UBXN4, UGGT1, UGT2B28, ULK2, USP15, USP2, USP7, VASH2, VBP1, VDAC1, VEGFA, WDHD1, WIF1, WNT5B, YME1L1, YWHAH, YY1, ZBTB43, ZBTB46, ZDHHC2, ZFHX4, ZFX, ZIC3, ZMYM4, ZNF221, ZNF225, ZNF652, ZNF682, ZNF740, ZPBP
